Paper: PMC13740682
Source: Rummagene, which extracts columns of genes from supplementary tables. Genes are given as human symbols even where the study used another organism, and not in the table's order.

Column: IJOG-2026-3008549-s001.xlsx-02_VCRGs-Supplementary_Table_1_Summary_table_of_709_VCRGs
Genes (708): ABCA1, ABCG1, ACTA2, ACTG2, ACVR1, ACVR1B, ACVR1C, ACVR2A, ACVR2B, ADCY1, ADCY2, ADCY3, ADCY4, ADCY5, ADCY6, ADCY7, ADCY8, ADCY9, ADM, ADM2, ADORA2A, ADORA2B, ADRA1A, ADRA1B, ADRA1D, ADRB1, ADRB2, ADRB3, AGER, AGT, AGTR1, AKT1, AKT2, AKT3, AMH, AMHR2, APAF1, APOA1, APOA4, APOB, ARAF, ARHGEF1, ARHGEF11, ARHGEF12, ARLN, ASPH, ATF4, ATF6, ATOX1, ATP1A1, ATP1A2, ATP1A3, ATP1A4, ATP1B1, ATP1B2, ATP1B3, ATP1B4, ATP2A1, ATP2A2, ATP2A3, ATP2B1, ATP2B2, ATP2B3, ATP2B4, ATP7A, ATP7B, AVP, AVPR1A, AVPR1B, BAD, BAMBI, BAX, BCL2, BCL2L1, BDKRB1, BDKRB2, BID, BMP2, BMP4, BMP5, BMP6, BMP7, BMP8A, BMP8B, BMPR1A, BMPR1B, BMPR2, BRAF, CACNA1A, CACNA1B, CACNA1C, CACNA1D, CACNA1E, CACNA1F, CACNA1G, CACNA1H, CACNA1I, CACNA1S, CALCA, CALCB, CALCRL, CALD1, CALM1, CALM2, CALM3, CALML3, CALML4, CALML5, CALML6, CAMK1, CAMK1D, CAMK1G, CAMK2A, CAMK2B, CAMK2D, CAMK2G, CAMK4, CASP1, CASP3, CASP6, CASP7, CASP8, CASP9, CASQ1, CASQ2, CCKAR, CCKBR, CCL2, CCL3, CCL3L1, CCL3L3, CCL5, CCND1, CD14, CD36, CD38, CD40, CD40LG, CDC42, CDK4, CDKN1B, CDKN2B, CHRD, CHRFAM7A, CHRM1, CHRM2, CHRM3, CHRM5, CHRNA7, CHUK, CLCN2, COL1A1, COL1A2, COL3A1, COL4A1, COL4A2, COL4A3, COL4A4, COL4A5, COL4A6, CREBBP, CUL1, CXCL1, CXCL2, CXCL3, CXCL8, CXCR4, CYBA, CYBB, CYBRD1, CYCS, CYP1A1, CYP2A6, CYP2A7, CYP2B6, CYP2C8, CYP2C9, CYP2J2, CYSLTR1, CYSLTR2, DCN, DDIT3, DIAPH1, DRD1, DRD5, E2F4, E2F5, EDN1, EDN2, EDN3, EDNRA, EDNRB, EGF, EGFR, EGR1, EIF2AK3, EIF2S1, EMP3, EP300, ERBB2, ERBB3, ERBB4, ERLN, ERN1, ERO1A, F2R, F3, FAS, FASLG, FBN1, FGF1, FGF10, FGF16, FGF17, FGF18, FGF19, FGF2, FGF20, FGF21, FGF22, FGF23, FGF3, FGF4, FGF5, FGF6, FGF7, FGF8, FGF9, FGFR1, FGFR2, FGFR3, FGFR4, FLT1, FLT4, FMOD, FN1, FOS, FOXO1, FST, FTH1, FTL, FXYD2, GDF5, GDF6, GDF7, GDNF, GNA11, GNA12, GNA13, GNA14, GNA15, GNAL, GNAQ, GNAS, GREM1, GREM2, GRIN1, GRIN2A, GRIN2B, GRIN2C, GRIN2D, GRIN3A, GRIN3B, GRM1, GRM5, GRPR, GSK3B, GUCY1A1, GUCY1A2, GUCY1B1, HAMP, HDAC1, HDAC2, HEPH, HEPHL1, HFE, HGF, HJV, HMOX1, HMOX2, HRAS, HRC, HRH1, HRH2, HSP90AA1, HSP90AB1, HSP90B1, HSPA1A, HSPA1B, HSPA1L, HSPA2, HSPA4, HSPA5, HSPA6, HSPA8, HSPD1, HTR2A, HTR2B, HTR2C, HTR4, HTR5A, HTR6, HTR7, ICAM1, ID1, ID2, ID3, ID4, IFNA1, IFNA10, IFNA13, IFNA14, IFNA16, IFNA17, IFNA2, IFNA21, IFNA4, IFNA5, IFNA6, IFNA7, IFNA8, IFNB1, IFNG, IGSF1, IKBKB, IKBKE, IKBKG, IL12A, IL12B, IL18, IL1A, IL1B, IL6, INHBA, INHBB, INHBC, INHBE, IRAG1, IRAK1, IRAK4, IRF3, IRF7, ITPKA, ITPKB, ITPKC, ITPR1, ITPR2, ITPR3, JAK2, JMJD7-PLA2G4B, JUN, KCNMA1, KCNMB1, KCNMB2, KCNMB3, KCNMB4, KCNU1, KDR, KRAS, LBP, LDLR, LEFTY1, LEFTY2, LEMD3, LHCGR, LRRC32, LTB4R2, LTBP1, LY96, LYN, MAP2K1, MAP2K2, MAP2K3, MAP2K4, MAP2K6, MAP2K7, MAP3K5, MAP3K7, MAPK1, MAPK10, MAPK11, MAPK12, MAPK13, MAPK14, MAPK3, MAPK8, MAPK9, MCOLN1, MCOLN2, MCOLN3, MCU, MET, MIB1, MIB2, MICOS10-NBL1, MMP1, MMP2, MMP3, MMP9, MRLN, MST1, MST1R, MT1A, MT1B, MT1E, MT1F, MT1G, MT1H, MT1HL1, MT1M, MT1X, MT2A, MYC, MYD88, MYH10, MYH11, MYH14, MYH9, MYL6, MYL6B, MYL9, MYLK, MYLK2, MYLK3, MYLK4, NBL1, NCF1, NCF2, NCF4, NCOR1, NEO1, NFATC1, NFATC2, NFATC3, NFATC4, NFE2L2, NFKB1, NFKBIA, NGF, NLRP3, NODAL, NOG, NOS1, NOS2, NOS3, NOX1, NOX4, NPPA, NPPB, NPPC, NPR1, NPR2, NRAS, NRROS, NTRK1, NTRK2, NTRK3, NTSR1, OLR1, ORAI1, ORAI2, ORAI3, OXTR, P2RX1, P2RX2, P2RX3, P2RX4, P2RX5, P2RX6, P2RX7, P3R3URF-PIK3R3, PDE1A, PDE1B, PDE1C, PDGFA, PDGFB, PDGFC, PDGFD, PDGFRA, PDGFRB, PDPK1, PHKA1, PHKA2, PHKB, PHKG1, PHKG2, PIK3CA, PIK3CB, PIK3CD, PIK3R1, PIK3R2, PIK3R3, PIM1, PITX2, PLA2G10, PLA2G12A, PLA2G12B, PLA2G1B, PLA2G2A, PLA2G2C, PLA2G2D, PLA2G2E, PLA2G2F, PLA2G3, PLA2G4A, PLA2G4B, PLA2G4C, PLA2G4D, PLA2G4E, PLA2G4F, PLA2G5, PLA2G6, PLCB1, PLCB2, PLCB3, PLCB4, PLCD1, PLCD3, PLCD4, PLCE1, PLCG1, PLCG2, PLCZ1, PLN, POU2F1, POU2F2, POU2F3, PPARG, PPIF, PPP1CA, PPP1CB, PPP1CC, PPP1R12A, PPP1R12B, PPP1R12C, PPP1R14A, PPP2CA, PPP2CB, PPP2R1A, PPP2R1B, PPP3CA, PPP3CB, PPP3CC, PPP3R1, PPP3R2, PRKACA, PRKACB, PRKACG, PRKCA, PRKCB, PRKCD, PRKCE, PRKCG, PRKCH, PRKCQ, PRKCZ, PRKG1, PTAFR, PTGER1, PTGER3, PTGFR, PTGIR, PTK2, PTK2B, PYCARD, RAC1, RAF1, RAMP1, RAMP2, RAMP3, RAP1A, RAP1B, RBL1, RBX1, RELA, RET, RGMA, RGMB, RHOA, ROCK1, ROCK2, RPS6KB1, RPS6KB2, RXRA, RXRB, RXRG, RYR1, RYR2, RYR3, S100G, SELE, SELP, SERPINE1, SIN3A, SKI, SKIL, SKP1, SLC11A2, SLC25A31, SLC25A4, SLC25A5, SLC25A6, SLC26A3, SLC26A6, SLC26A9, SLC30A1, SLC31A1, SLC34A1, SLC34A2, SLC34A3, SLC39A4, SLC40A1, SLC46A1, SLC5A1, SLC6A19, SLC8A1, SLC8A2, SLC8A3, SLC9A3, SLN, SMAD1, SMAD2, SMAD3, SMAD4, SMAD5, SMAD6, SMAD7, SMAD9, SMURF1, SMURF2, SOD2, SP1, SPHK1, SPHK2, SRC, STAT1, STAT3, STAT5A, STAT5B, STEAP1, STEAP2, STIM1, STIM2, TAB1, TAB2, TACR1, TACR2, TACR3, TANK, TBK1, TBXA2R, TF, TFDP1, TFEB, TFR2, TFRC, TGFA, TGFB1, TGFB2, TGFB3, TGFBR1, TGFBR2, TGIF1, TGIF2, THBD, THBS1, THSD4, TICAM1, TICAM2, TIRAP, TLR2, TLR4, TLR6, TMEM53, TNF, TNFRSF10A, TNFRSF10B, TNFRSF1A, TNFSF10, TNNC1, TNNC2, TP53, TPCN1, TPCN2, TRAF2, TRAF3, TRAF6, TRDN, TRHR, TRPM6, TRPM7, TRPV6, VAV1, VAV2, VAV3, VCAM1, VDAC1, VDAC2, VDAC3, VDR, VEGFA, VEGFB, VEGFC, VEGFD, VLDLR, XBP1, ZFYVE16, ZFYVE9
